Paper: PMC9539643
Source: Rummagene, which extracts columns of genes from supplementary tables. Genes are given as human symbols even where the study used another organism, and not in the table's order.

Column: PATH-255-285-s001.xlsx-S2-Unnamed_1
Caption: Only samples that passed all quality metrics were retained for analysis (supplementary material, Table **S1**)  Table S1. Quality check metrics of NanoString gene expression profiling Table S2. Gene expression signature for the immune subtype of ovarian clear cell carcinoma Table S3. Immune subtype distribution Table S4. Univariate Cox regression analysis of overall survival in the combined data of ovarian clear cell carcinoma patients Table S5. Multivariate Cox regression analysis of overall survival in the combined data of ovarian clear cell carcinoma patients Table S6. Subtype distribution in different stages and with/without adjuvant therapy Table S7. Immune‐related gene expression signature (irGES) subtype, stage, and patterns of MMR protein expression on IHC in patients with deficient MMR protein  Click here for additional data file
Genes (516): MICB, LAMP3, CCL4, IL27, CCRL2, MNX1, IL16, RUNX3, MIF, SELPLG, ITGA6, C9, IL2RG, CCL20, LY9, ITGAM, IL24, EP300, ICAM4, CXCR6, BTK, CD40LG, TNFSF12, CD68, IL1RAP, CTCFL, PDCD1, SELL, S100B, IL10, BST1, IL15RA, TNFRSF14, HAMP, NFKB2, SLAMF6, ICAM3, JAML, SPN, CD96, PBK, HLA-DPB1, KLRG1, PSEN2, MAGEB2, SLAMF7, GZMM, IL4, TREM1, IL7R, TNFRSF10B, GATA3, ATG5, LILRB1, AXL, CD37, ITGA5, REPS1, ISG15, IRF8, F12, JAK2, C3, IRF2, JAM3, BCL6, TNFRSF13C, LRP1, DEFB1, TICAM1, LY96, CXCL12, S100A8, BATF, ATG7, TBX21, LAIR2, CXCL8, CD74, IRF7, IL1B, NCF4, CTLA4, ICOS, IL32, STAT3, TNFRSF17, TANK, CYFIP2, CT45A1, ITGA2, IRF4, SLC11A1, CXCL3, ITGB2, ANP32B, EOMES, CMKLR1, FCGR2B, RIGI, MFGE8, CDH1, NLRC5, FCGR2A, CD53, IL21R, CD14, PPBP, IL1RN, YTHDF2, PIN1, CCL17, IL12RB2, PRKCD, DOCK9, IL1R2, CLEC5A, CD8B, CD55, ITCH, CXCR4, ITGAL, CD180, HLA-DMB, TTK, CSF2RB, CCR5, CD99, CSF1R, LTB, ARG2, CLEC4A, PDCD1LG2, ETS1, TAP2, COL3A1, TNFSF15, TLR6, TICAM2, TNFSF10, TLR1, MAPK14, S100A7, PSMB8, IFNA2, HLA-DRB3, MAPK1, XCR1, PLAU, CD2, MAF, FOXP3, TFRC, MRC1, MAPK3, DPP4, MSR1, TNFSF8, MAP3K7, TLR4, CCR2, LCP1, CXCL10, CXCL6, RORA, FYN, BCL2, HLA-DPA1, LCK, UBC, CD58, NFATC4, IL15, TNFRSF8, TYK2, CLEC7A, CFB, PSMB7, STAT1, CXCL5, MARCO, IFI16, ROPN1, JAK3, CASP1, HLA-G, HLA-E, LILRB2, ABL1, LAMP2, F2RL1, CXCL13, TNFSF13B, ELK1, VEGFA, ITGAE, CCL5, CD59, MEFV, CCL28, NUP107, PVR, SH2D1A, LBP, FPR2, MAP2K1, CDK1, TPTE, LILRB3, ATG10, MX1, AKT3, ECSIT, CD27, BST2, CSF3R, GPI, PSMB10, C7, TRAF6, TARP, MCAM, AIRE, GZMK, IFNGR1, LGALS3, CD274, CCL13, CTAG1B, VCAM1, STAT5B, TXK, JAK1, IL3RA, BAGE, HLA-DOB, NCAM1, TGFB2, USP9Y, SBNO2, CD244, RAG1, MS4A1, FUT7, SOCS1, IL13RA1, CLEC6A, IL1R1, ULBP2, SMAD2, TNFRSF11A, BID, IL22RA1, NEFL, CCL11, SMAD3, MAP3K1, SAA1, CR2, CD44, GNLY, ABCB1, ITGA4, ARG1, SPP1, IL5RA, KLRK1, TNFAIP3, PLA2G6, TIGIT, CD4, IL17RA, TAP1, FOXJ1, MASP2, FADD, CCL15, CD5, CTSL, CFP, IL6, SERPINB2, IFNA7, IFITM2, CASP10, HMGB1, HAVCR2, THBS1, CXCR1, CSF1, CCL2, TNFSF13, FLT3LG, CCL3L1, A2M, MAGEA3, FN1, CD46, CTSW, IRF1, CASP3, IL6ST, IL23R, CD79B, IKBKE, CD22, TNFRSF9, C1R, FAS, VEGFC, CD28, C3AR1, KLRB1, ADORA2A, ATF2, IRAK2, HLA-DRA, CD33, CD19, TNF, CCL25, HRAS, CD9, CCL18, GAGE1, CAMP, CD247, ALCAM, TLR8, KIR3DL2, TGFB1, PSEN1, CCL19, IFNG, IFI35, PIK3CG, STAT4, NOD2, XCL2, SLAMF1, CD7, TNFSF14, CXCL11, TREM2, ATF1, CXCL9, FOS, MAPK11, ICAM2, CTSH, PAX5, BCL10, IL13, CD40, CCR1, CD6, CCL16, CD86, EGR2, IL17F, IL26, LYN, SYT17, PSMB9, HLA-DMA, CEBPB, IL2RA, STAT2, TRAF2, CD81, ENG, KIT, HLA-B, CREBBP, IGF2R, KLRD1, CCR7, FCER1G, POU2F2, EPCAM, IL12RB1, RIPK2, KLRF1, RORC, ADA, HSD11B1, MAPK8, ANXA1, C2, MAPKAPK2, CTSS, NFKB1, IFIH1, TAPBP, PYCARD, IL4R, EGR1, CCL26, CD164, ILF3, MICA, CCL8, PDGFRB, CXCR3, CKLF, ITGAX, HLA-C, IRF3, CD3E, GTF3C1, C4B, FCGR3A, IFNAR2, MEF2C, PIK3CD, GZMB, BIRC5, CCL21, CD1D, CCL3, CD48, KLRC1, CCL23, NLRP3, IFIT2, APP, RUNX1, ITK, CXCL16, CYBB, HCK, IFITM1, MST1R, TNFSF4, CD70, POU2AF1, C1QA, PECAM1, RELA, GZMH, NFATC3, RELB, TNFRSF1B, CCL7, MAGEA12, CD47, TFE3, IL18RAP, BMI1, ISG20, APOE, CREB1, CD84, CCR4, CD163, IFIT1, CD160, IDO1, BCL2L1, GZMA, INPP5D, HLA-A, CYLD, CD80, ZNF205, FCER1A, TRAF3, IFI27, SIGLEC1, CD79A, CCL22, ITGB1, CD8A, ICAM1, THY1, ZAP70, BLNK, CLU, CD3G, CD38, LAG3, C1QB, IL7, SERPING1, ITGA1, MERTK, MAGEC2, MAP4K2, IL10RA, TNFRSF10C, OAS3, IFNL2, CD63, IL18R1, C1S, CX3CL1, NFATC2, SPACA3, CD34, KLRC2, PSMD7, IFNL1, PTPRC, LILRA5, PLAUR, CD3D, SYK, IL2RB, PTGDR2, LTA, NFKBIA, IRAK1, BTLA, TLR2, PRF1, FCGR1A
